Paper: PMC7895969
Source: Rummagene, which extracts columns of genes from supplementary tables. Genes are given as human symbols even where the study used another organism, and not in the table's order.

Column: 41467_2021_Article_21344.nxml--Unnamed_3
Caption: host human RBCs, we treated naïve RBCs with Pf-derived EVs for either 5 or **1**  Phosphosites that were enriched following Pf-derived EV treatmentGene namesADD1ADD2ADD3ANK1ANKRD54AQP1ATP2B4C2CD2LCA2CASTCFL1DMTNEEPD1EHBP1L1EIF4G1EPB41FAM83BFCHO2FERMT3GAPDHGNL1GYPAHBBHBG1;HBG2KELMICALL2MPP1NAP1L4PGK1PIEZO1PPIAPRKAR1APURARAPGEF2SLC2A1SPTA1SPTBSUMO1TCEA1TMEM120AUNC13AWNK1ZZEF1
Genes (42): C2CD2L, ZZEF1, EHBP1L1, SUMO1, FERMT3, HBB, GAPDH, FCHO2, ATP2B4, GYPA, DMTN, ADD2, WNK1, CAST, NAP1L4, ANK1, ANKRD54, SACK1B, ADD1, AQP1, MICALL2, SPTB, EEPD1, EPB41, UNC13A, SLC2A1, CA2, PPIA, ADD3, RAPGEF2, PRKAR1A, SPTA1, KEL, MPP1, CFL1, PGK1, TMEM120A, PIEZO1, EIF4G1, GNL1, PURA, TCEA1

Column: 41467_2021_21344_MOESM4_ESM.xlsx-55442Phospho_STY_Sites_B_Table-Unnamed_3
Caption: host human RBCs, we treated naïve RBCs with Pf-derived EVs for either 5 or **1**  Supplementary Data 1
Genes (341): ASPSCR1, SLC43A1, MARK2, ALDOA, RILP, PKLR, TMEM120A, AHNAK2, TBC1D10B, USP24, USP15, USP5, LIME1, CLN6, EIF2S2, PHKA2, SVIP, APOL1, TGM2, LMOD1, ADD1, CD44, CCSAP, OXSR1, AQP1, SNCA, CAST, HBQ1, CCDC6, USP31, HSPA8, NACA, MYH9, ITSN1, REEP4, ATP11C, GNL1, TMX1, STIP1, MYO18A, EIF2B5, YBX3, BLVRA, TOP3B, PI4K2A, CRLF3, GP1BB, SPTA1, DMTN, YBX1, SLC12A7, EIF4A3, MBOAT2, HACD3, ABCB6, SUMO1, PSMA5, RAD23B, ZC3HAV1, RAD23A, PGM3, PAFAH1B3, CSNK1G3, PSMD1, STK33, TGFB1I1, H1-4, MECP2, SLC4A1, AHSG, TMC8, CAPN2, PANK2, CALR, ABCC4, PFAS, TMEM222, PNP, RAPGEF2, PPIA, ANKRD54, KIF9, RAN, TMEM245, EIF4B, ALDH1A1, ZZEF1, ASAP1, FCHO2, SLC66A2, LCP1, FERMT3, CTTN, PSMD12, TMEM50A, CCT2, FSCN1, RABEP1, APOB, ATG9A, RNF123, CANX, CSNK1A1, SACK1B, USP14, PCDH19, CD47, STRADB, WDR77, HBA1, XK, SCAMP4, C1orf198, C2CD2L, GBF1, HMGN3, EBAG9, TMEM63B, MEIOC, SSR3, AK1, MKI67, NME1, ABCA7, GLO1, PSEN1, CHMP2A, TCEA1, UBR4, RABL6, PAK2, ATP2B4, MFSD2B, UBAC1, CLTC, MYH10, ERMAP, COPA, TCP1, FTH1, SLC43A2, CA1, CARHSP1, PABIR1, ARHGAP1, EFNB1, HBD, ANKRD28, CD2AP, RANGAP1, CYBRD1, NSFL1C, KLC4, HSP90AB1, STAB2, DNAJC5, PA2G4, RAB6A, ALAD, USP47, NRBP1, SRRM1, SLC12A6, SPTB, TLN2, EXOC4, SLC2A4, PRPSAP2, TSC22D4, CFL1, DNPH1, VAMP8, ABCC1, AKAP19, MAPK1, BCAM, PRKAR1A, GLIPR2, H1-3, CLNS1A, STK11, KEL, RAP2B, CTPS1, FMNL1, EHBP1L1, WDR26, EPS15, TMCC2, DNAH2, ERP44, ATP7A, PPP1R7, PRPSAP1, ACTB, FAF1, S100A9, EIF4G1, SMIM1, RELL1, CCS, WDR44, PLD1, HBB, ROCK2, LRBA, SLC43A3, MICAL3, CA2, SNAP23, ABCF1, PGK1, KLF10, PRDX2, GNG5, DNAJB2, GYPA, TMEM237, TMBIM1, F11R, PLEKHF2, VAMP3, ANK1, SCFD1, TNS1, H1-2, RNH1, GAPDH, WNK1, DMD, PGM2L1, MPP1, ADPRS, TMEM40, NAP1L4, PURA, CCNYL1, HCLS1, ADD2, STAMBP, TPM4, MARK3, ATG2A, STUB1, FAM234A, HMGN1, EEPD1, DERA, SKIC2, LRRC7, KIF13A, SACK1F, TPM3, ZDHHC5, PSMD2, RBM39, CUL4A, TPM1, UGP2, ATP2B1, GCLC, EPB42, TPI1, SLC2A1, SGTA, NAP1L1, HSPA4, ARHGAP23, PSMC6, PIKFYVE, PPP2R5D, BLTP1, CELF2, GSTO1, NRDC, CCRL2, AAK1, C9orf40, APEH, KLC1, PNPLA6, TTLL12, HUWE1, BABAM1, TOM1, SLC14A1, UPF3B, RTN3, UNC13A, WDR81, APRT, SELENBP1, INPP5D, HBG1, MICALL2, PGM2, STOM, DDI2, NF2, MPST, ACLY, BSG, HSP90AA1, PGRMC1, DNAJB6, PSMF1, RNPEP, GAPVD1, GYPC, CA3, AP3D1, SERINC1, RAB8A, KLC3, PLEC, STX7, NEDD4L, PRKAR2B, HSPBP1, ACIN1, FBXL20, EPB41, UNC13B, PIEZO1, ALG1L2, LPIN2, ADD3, ADSL, ZDHHC14, PTPN6, EPN1, NAGK, SLC29A1, AGFG1, FLOT1, TALDO1, MARCKS, OSBP2, EIF5, RANBP1, UBE2O

Column: 41467_2021_21344_MOESM4_ESM.xlsx-Sheet2-Unnamed_3
Caption: host human RBCs, we treated naïve RBCs with Pf-derived EVs for either 5 or **1**  Supplementary Data 1
Genes (30): CA2, GYPA, SLC2A1, NAP1L4, C2CD2L, SPTB, KEL, ATP2B4, ADD1, ANK1, MICALL2, ADD3, SACK1B, FCHO2, DMTN, ANKRD54, GAPDH, PIEZO1, ZZEF1, UNC13A, GNL1, PRKAR1A, TMEM120A, SPTA1, MPP1, ADD2, EEPD1, SUMO1, WNK1, AQP1
